Source: Rummagene, which extracts columns of genes from supplementary tables. Genes are given as human symbols even where the study used another organism, and not in the table's order.

Genes (7): ACSL5, ALOXE3, FTL, GSS, HMOX1, SAT2, SLC7A11
Column: 41419_2020_Article_3194.nxml--Name
Caption: different concentrations of TalaA treatment. The cDNA was synthesized with a cDNA synthesis kit (D7**1**)  The primer list for real-time PCRFTLFTH1P23SAT2HMOX1ALOXE3ACSL5SLC7A11GSS

Paper: PMC7673992
